Paper: PMC11939680
Source: Rummagene, which extracts columns of genes from supplementary tables. Genes are given as human symbols even where the study used another organism, and not in the table's order.

Column: animals-15-00882.nxml-Table_1-Individuals
Genes (5): CA1, CA2, CA3, CA4, DR1
